Paper: PMC6129254
Source: Rummagene, which extracts columns of genes from supplementary tables. Genes are given as human symbols even where the study used another organism, and not in the table's order.

Column: 12264_2018_Article_239.nxml--Unnamed_0
Caption: that K+ channels in the Kv1.x family are important targets of volatile anesthetics (Table **2**)  Sensitivity changes toward volatile general anesthetics in potassium channel-knockout miceKv1.1/1.2/1.3/1.6TASK-1TASK-3TREK-1TASK-2KCNK7TRESKGIRK2
Genes (7): KCNK9 KCNK7 KCNK3 KCNJ6 KCNK2 KCNK5 KCNK18
